Source: Rummagene, which extracts columns of genes from supplementary tables. Genes are given as human symbols even where the study used another organism, and not in the table's order.

Genes (64): GAPDH VCL IFNG NUCLEOLIN APOL2 ATP5F1B VWF FAS VIM AGTR1 NTRK1 GSTT1 AGRN SHC3 CD40 LGALS1 CXCL11 SNRPN PTPRO FLT3LG LMNA KRT18 STAT6 PRKCZ PECR SSB SPN NGF TUBA1B DEXI FGF2 PLA2R1 MAPK1 ICAM4 ENG IYD CXCL9 LGALS3 CRYGD GDNF TG HARS1 TUBB APOA1 ROR1 GNG5 ENO1 ICAM1 IL18R1 EDIL3 HSPB1 KRT8 SNRPB2 ANXA2R LGALS8 FN1 PRKCH ADGRL1 P2RY11 CGB5 VEGFA CSF2 NPHS1 FLRT2
Column: DataSheet_1.docx-0-Antigen
Caption: non-HLA antigens included in the panel, along with the MFI cutoffs, are listed in **Table S1**  Click here for additional data file

Genes (61): CXCL11 PECR NPHS1 APOL2 CRYGD FGF2 AGTR1 ANXA2R STAT6 NGF VIM ADGRL1 SNRPN SSB TG P2RY11 ATP5F1B TUBB IYD VEGFA LGALS3 LGALS1 GAPDH LGALS8 HSPB1 NUCLEOLIN VCL DEXI GNG5 FAS ENO1 PRKCH PLA2R1 MAPK1 PTPRO IL18R1 TUBA1B FLT3LG EDIL3 KRT18 CSF2 ICAM1 SPN SNRPB2 FN1 AGRN CXCL9 CD40 VWF FLRT2 ENG LMNA IFNG ICAM4 SHC3 CGB5 GDNF GSTT1 PRKCZ APOA1 KRT8
Column: DataSheet_1.docx-5-Predictor; DataSheet_1.docx-7-Antibody
Caption: non-HLA antigens included in the panel, along with the MFI cutoffs, are listed in **Table S1**  Click here for additional data file

Paper: PMC8888449
